Paper: PMC10031256
Gene lists read by software from the paper's tables and supplementary files (Rummagene). Names were converted to human gene symbols, whatever the organism studied; row order is not kept.

Column: mmc2.xlsx-Sheet1-Target
Caption: Multimedia component 2
Genes (487): HBA2 C3 BCHE CASP8 ADA ESR1 PPARGC1B PROS1 PIK3CG LIG4 RYR3 LPCAT1 MET MMP1 POR PLD1 LRRC8A PTGDR2 AGT CASP3 SREBF1 KCNJ5 SOX9 STAT3 NQO1 SHC1 ELAVL1 CHRNB4 CCL2 VKORC1 ADAM17 COX4I1 RAG2 ALOX12 PIK3CA GRK6 PDE2A ODC1 MMP3 PTMA FOSL1 FER ERBB2 IFNG MMP10 PLA2G10 IGF1 LCN2 ELOVL4 TIMP1 CSF2 ZPR1 GJA1 ABCF1 HSPA1L PTPN6 CD36 NR1H2 ELOVL1 JUN ANG TNFAIP3 CAV1 PDE4A PTGS1 PPARA CASP7 GAS6 IL13 PARP1 HSP90AB1 HAS2 SLC12A2 ITGAV CYP2E1 IRF1 PAK1 PON1 PRKACA CETP CYP11A1 BGLAP PROC AVP GBA1 PF4 KL ARRB1 NPPB STX1A RB1 AKR1B10 AQP1 FGF23 PTK2 TGFBR2 SMAD2 PDE3B IL10 HSPA8 ADRB2 CYP17A1 SLC16A12 SMO SMAD3 PDGFB UBC MGAM UCHL1 ADORA2A PRSS1 CHRM2 UTS2 HTR1A RARB APOE PTGER2 SELP MPO CHRNA3 CAT OPRM1 CD34 RPS6KB1 SYT2 HSPA5 CXCL8 MAPK14 HTR2A ATP1A1 CREBBP IDO1 ADORA2B F10 CHRFAM7A SERPINE1 TAC1 CKB XDH HSPA6 MMP12 FOXO1 KCNJ11 BCL2 CD63 PIK3CD ADRB1 DLL1 SLC6A8 NOS2 RET GFI1 BCL2L1 MYOD1 NEDD4 SPP1 ABCC1 AVPR2 ITGAL PTPN1 MTOR SDC4 SERPINA6 GSK3B LTA4H SLC2A4 HBA1 PTGER3 RPL3 FABP3 CKM RAB7A SLC2A2 MAP3K1 CYP3A4 PRDX2 GSTM1 DRD1 SNAI2 MYC PIK3CB HIF1A PTK2B ADORA1 PRDM16 APOA2 BDKRB2 ROCK1 NFATC1 TTR SCGB1A1 IGFBP3 APOH SPR TPO FURIN C5 REXO4 NR1I3 HSPA4 ADCYAP1 SI TCF3 ACHE ANXA5 G6PD NFKBIA PTGS2 STAT5A GATA3 YWHAQ NOX5 DPP4 EDN2 NR1I2 RPL7A FABP2 TBP PLAT PIK3R1 PPARGC1A HMGCR LTA APP SIRT1 ALB S100A9 EDN1 CYP2R1 STS TGFB1 CNR1 PYGM CHKA JUND NR3C1 CYP2C9 CXCR1 HSPB1 NFKB1 PPP3CA F7 CFB ALOX15B AGTR1 LACTB F9 GRK5 NT5E CCND1 CD40LG CX3CR1 STAT1 COX7C ESR2 HSF1 FOXP3 TNF MCL1 GADD45B ADIPOQ RIPK1 NAMPT RPS6KA1 SOD1 CRH PRKCA CTSB PLB1 CDC42 RUNX1T1 IL4 IHH RYR1 SNCA ADRB3 ICAM2 SHBG BAX ARRB2 EGF FOS HTR3A PLA2G2A JAK3 CLPP CAMK2D S100A8 NRIP1 NR0B1 GGCX NPPC FOXO3 CYP1A1 NFKB2 CFD XRCC4 GOT1 TNFSF11 IL1A INSR KDR F12 ABCA1 HSP90B1 PLA2G1B NAPRT FNDC5 SELE F2 CDC20 TREM1 CRP SYK NPPA COX8A HCK MECOM GRB2 GSTP1 COL1A1 ELK1 SHH FGF2 CHRNA7 ANPEP PRKAA1 FCER1G MAPK10 HSP90AA1 OXT GC ICAM1 NR1H3 SPI1 TNFRSF14 VDR MAPK8 CDKN1A BCAR1 AKT1 CXCL2 P4HB BDNF PDE3A CEBPB AGRN ERBB3 VEGFA DUOX2 GSR CDKN2A DCLK3 PPIA ITPR3 CHUK DBH BIRC5 NCF1 KMT2D TSC2 PLAU SMARCA4 ANK2 AKR1B1 DNAJA3 F3 XCL1 IKBKB B3GAT1 CPT1A LAMP2 HRH1 IL1B HSPA2 PLA2G6 TOP1 COX5A IL2 SLPI SP1 ABHD5 SRD5A1 FFAR4 INS MIF EGFR FADD FABP4 PNP EGLN1 GDF5 AMPD3 EPHB2 CCR7 EP300 TKT PTEN NRG1 MAPK3 HSPA1A PPARG CXCL13 ABCB1 GAA PRKDC ABCG2 TUBB1 KCNA2 ITCH RELA ABCC2 BACE1 GHRL MDM2 TPMT NR1H4 TP53 FBP1 HSPA1B RAG1 ITGB3 NR0B2 GLRA1 KIT PTGER4 CTNNB1 MMP2 PDE4B EIF6 ACE CD163 CYCS FASLG CASP9 NKX2-1 HPRT1 UCN2 ALPL ROCK2 LDLR AVPR1A CXCL10 DRD2 HMOX1 COPS5 AQP8 EDNRA NOS3 SLC6A3 AKT2 PLA2G4A SMAD4 CYP19A1 ASCL1 FAS CTSD MMP9 ATM PNPLA2 APOB CAMK2G ALOX5AP DAPK1 IL6 VCAM1 CYP2C19 PRKCD WNT5A PLG LEP PDE7A ALOX5 PCSK6 RBP4 SRC PROZ CREB1 NFE2L2 RAF1 MAPK1 CYP1A2 CASP1 FLII THBD HNF4A NOS1
